Gene lists read by software from the paper's tables and supplementary files (Rummagene). Names were converted to human gene symbols, whatever the organism studied; row order is not kept.

Genes (7): LEP IGF1R CAPN1 IGF1 GHR TG CAST
Column: aab-62-9.nxml--Marker_name
Caption: Genetic diversity at the selected genes in the total sample of animals (n=296)LEPFABP4 3691FABP4 2834FABP4 3533DGAT1TGIGF1IGF1RMYF5LGBCAPN1 316CAPN1 530CASTGHROLR1

Genes (8): ASAH1 GC CAST TEAD1 MYF5 GHR OLR1 CAPN1
Column: aab-62-9.nxml--Marker
Caption: Genetic diversity at the selected genes in the total sample of animals (n=296)LEPFABP4 3691FABP4 2834FABP4 3533DGAT1TGIGF1IGF1RMYF5LGBCAPN1 316CAPN1 530CASTGHROLR1

Genes (7): FABP4 CAPN1 IGF1 LEP MYF5 GHR CAST
Column: aab-62-9.nxml--Corresponding
Caption: Genetic diversity at the selected genes in the total sample of animals (n=296)LEPFABP4 3691FABP4 2834FABP4 3533DGAT1TGIGF1IGF1RMYF5LGBCAPN1 316CAPN1 530CASTGHROLR1

Paper: PMC6852860
